Paper: PMC9525123 (part 2 of 2)
Gene lists read by software from the paper's tables and supplementary files (Rummagene). Names were converted to human gene symbols, whatever the organism studied; row order is not kept.

Column: jci-132-157649-s090.xlsx-S10_DEGs-Unnamed_6
Caption: Supplemental tables 1-18
Genes (861): PELI1, IL18RAP, RPL10, BST1, SRPK1, CANX, RPS28, CORO1A, CD63, QSOX1, STXBP2, SYAP1, SSH2, S100A6, SIRPA, CTSC, PYCARD, DYNLT1, RASA2, ERBIN, GNB2, DNAJC8, HLA-DRB1, EEF1A1, VAPA, OAS2, CSF3R, HELZ2, CCL4L2, SAT1, CD302, TNIP1, ATP6V1C1, FGR, DNTTIP2, ANP32A, CKLF, PARP9, SQSTM1, SNX18, ZCCHC2, RPL12, HNRNPF, ATM, STAT2, IRAK1, PLAU, MYH9, DRAP1, DHRS7, PLPPR2, CXCL8, CSGALNACT2, TPI1, LCP2, WTAP, SH3BGRL3, MX1, FCER1G, PTK2B, CSTB, LYZ, TALDO1, SRSF9, IL1B, IFIT1, HSD17B11, FCN1, UBE2R2, TBK1, PNPT1, ROCK1, ARLN, SOS2, PKM, GNG2, CAP1, TMEM154, GPR84, RAC2, ITPRIP, PLBD1, CPD, CDKN1A, CYP4F3, KRAS, OAZ1, BAG1, PARP14, SUSD6, RIT1, ATP5F1E, SERPINB1, FCAR, GCH1, LAMTOR4, NBN, ZDHHC18, RPL24, HLA-DQB1, PTPRE, MT-ND4L, PML, FCGR2B, OSTM1, RTN3, SLC43A3, AKIRIN2, GCA, FTH1, SPHK1, HINT1, MED13L, CD68, MAPK1, DBNL, CD55, PROK2, ARPC3, RHOH, LSP1, IFIT3, CXCL2, CRISPLD2, SPINT2, GPX4, GBP3, NRBF2, EVI2B, XBP1, KMT2E, S100A11, MAFF, TMCC3, GNAS, RIGI, TRIM56, LGALS9, TNFAIP2, IFITM2, LBR, GNAI2, CTSD, TMEM91, RGS2, PSME2, SPI1, CHD1, C5AR1, LIMD2, ANKRD12, TRAPPC5, VNN2, NLRC5, C3AR1, HEBP2, PRDX5, ATP6V1B2, BRD2, RUBCNL, ARHGAP4, JMJD6, CD274, GPR65, SLC25A13, AZIN1, SOCS3, APOL6, PGGHG, JUN, TXNIP, FGD4, ARPC2, NSUN6, RYBP, RHOB, SRGAP2, PFKFB3, LAMTOR5, ATP6V1F, TRIB1, MAFG, STK38L, PYGL, AMPD2, SOD2, RNMT, CD44, CCPG1, KLF10, RPL36, FLCN, ANPEP, MARCKSL1, DEK, RABAC1, ADD3, NBPF19, MLLT6, SLAMF7, FNDC3B, DOCK4, CALM1, GYG1, DMXL2, SNX10, SRSF3, ATP6V1G1, NR4A2, MGAM, CR1, RAB20, TPR, CYTH1, QPCT, CAST, MARCKS, FUS, EGR1, HERC5, USP10, CEP170, MCTP2, GTF2I, MAP1LC3B, EMB, CYB5D1, OLR1, MMP9, SAMD9L, NDEL1, SLC3A2, LYSMD2, BLOC1S1, CD82, RBM25, FFAR2, UQCR11, CYTH4, TMEM71, S100P, MYL12A, PPP1CA, BRI3, SGTB, PGK1, KPNB1, SLC44A2, DTX3L, CMTM2, MCEMP1, TRIM33, LPCAT1, RAB7A, EIF2AK2, VASP, CFP, B2M, LPAR2, ICAM3, WARS1, IL1A, EIF1, SRSF2, DDX60L, CARS2, ZMIZ1, TNFSF13B, FGL2, NABP1, TIMP2, MSL3, PTGS2, FAM120A, IER3, TNFSF14, TLR4, XAF1, BID, AP5Z1, H3-3A, PNISR, EIF5, B3GNT5, PDXK, FOLR3, LST1, ALPL, FAM107B, NUP214, SCO2, GBP4, S100A4, EHD1, JMJD1C, ADAR, PAG1, IRAK3, ACTR2, KLHL21, CDA, TRAF3IP3, ITGB2, RGL4, PIM1, CIRSR, ZNF281, SHISA5, STK17B, MEGF9, FYB1, AIF1, INTS6, NCOA7, ITPR1, SCLT1, PSAP, ZNF207, APOBEC3A, GABARAPL2, TMEM123, IFIT5, RESF1, ARHGAP30, ZYX, NPC2, TNFRSF14, MX2, DDIT3, GNB4, MYL6, NCF4, ANXA5, CFL1, FOSB, PSMB9, CD46, SH3BP5, EIF4A2, TNFRSF1B, EIF4A1, EDN1, ELF1, LAMB3, PI3, CCRL2, LY6E, CDC42, IFI44L, CREBBP, BBLN, PTPRN2, HLA-A, CTDSP1, CLEC7A, GBP1, AQP9, RSRC2, TMSB10, HMGA1, HSP90AB1, KLF6, ISG20, IL17RA, THBD, ANXA3, NMI, PIM3, GRINA, RILPL2, LTAP1, DYSF, RMND5A, GGA1, ARHGAP26, UBC, HLA-B, EPSTI1, ELOB, TMEM258, IFIT2, LPGAT1, LY96, H2AZ1, RNASET2, MYD88, COXFA4L3, MAPK14, IDO1, NUB1, BNIP3L, TXN, HLA-DRA, TNFAIP6, PSMB8, HIVEP2, ACSL1, SLC11A2, IRF2BP2, ADGRE5, SLC2A3, SERF2, H3-3B, PTGER4, APMAP, ADGRG3, NR4A3, IRF7, BRAF, NFIL3, RRAGC, GRN, TSEN34, NINJ1, IER5, RAB3D, NFE2L2, ZNFX1, EML4, BCL2A1, ATP5MJ, BASP1, ACTB, INSIG1, FPR2, CCNDBP1, GRK6, ACSL5, MACROH2A1, VPS37B, NFKB1, RAB27A, CD37, SLC11A1, CEBPB, DENND4A, ASAP1, USF3, IPMK, LGALS3, PNPLA8, PHLDA2, CXCL3, HSH2D, TRAFD1, CD83, SP110, UBL5, HES4, ACAP1, TECPR2, SECTM1, SLA, GAPDH, SERTAD1, STAT5A, IFIH1, TFDP1, RPS16, SEC62, KIF1B, ARL6IP1, ATP6V1E1, MNDA, SEC22B, CXCR4, PER1, ELF2, PTPRC, RLF, SQOR, PRKCB, TPP1, RICTOR, CLEC4E, IL1R2, DUSP5, TBC1D7, IFI16, FCGRT, PSME1, BTG2, RPS29, RGS18, PLAUR, CLCN7, HNRNPH1, UBB, NBEAL2, PNPLA2, GPR108, AFF4, MYADM, MAPK13, VPS18, BST2, RNF145, LDHA, VSIR, LILRA5, ATP6V1D, IDS, S100A8, IFI44, ATP1A1, NCF1, CD93, IRF1, AGTRAP, SHKBP1, DAD1, PMAIP1, CD74, RNF10, FLNA, PTBP3, RFLNB, YBX1, ITGAM, HLA-E, SULT1A1, TUBA1A, TPM4, LPCAT2, RSAD2, CKAP4, LMNB1, GSTO1, TNFAIP3, CYBA, ZFYVE16, ITGAX, CLEC12A, MAX, C18orf32, PADI2, SGK1, POMP, LIMS1, TXNRD1, FAM50A, DDX60, RPL8, PGLYRP1, IFI35, FOS, RAB5C, PARP12, YWHAZ, MT-CO3, FKBP1A, SAMSN1, IGF2R, RNF19B, GLIPR1, PLPP3, SPPL2A, OAS3, RPL35A, LAP3, GIMAP4, NDRG1, USP18, SMCHD1, RHOA, ZBP1, ARHGEF40, FLOT1, KCNJ2, RAB5IF, CLEC4D, SLC25A37, UPP1, TGFB1, CTSS, FRMD4B, ATP5ME, FTL, SEMA4D, JOSD1, MSRB1, ELL2, VAMP5, ADAM17, P2RY13, STAT1, MCTP1, ALOX5, SH3KBP1, SHFL, SERPINB9, DNAJC3, TSPO, RNF213, MIF, ACTG1, HAPSTR1, STEAP4, KCNAB2, DAPP1, RPL28, RASSF3, RBBP6, PPP1R15A, RNF130, IQGAP1, ABCG1, LRG1, TFEC, RBP7, NCOA1, CHMP5, VEGFA, UBN1, DNAJB1, MYLIP, FCGR3B, GPCPD1, YWHAE, CASS4, PIK3R5, CCR1, JUNB, CD14, SERPING1, GLIPR2, RIPOR2, CCDC93, TMEM120A, PLK3, LRRFIP1, HNRNPC, IFITM3, NEU1, METTL9, CAMKK2, NIBAN1, G6PD, TRIM38, RHEB, ZFP36L1, SLPI, TMX4, SLC71A2, PITPNA, ATP6AP1, MME, ATF3, ARHGDIB, OASL, KATNBL1, CXCR2, GBP5, RAB21, CYSTM1, P2RY14, PGD, KCNJ15, VIM, SELL, HSPA6, FNIP1, NT5C2, ALOX5AP, POLR2A, ARL8B, CCL20, PXN, GMFG, CSF2RB, EIF4G2, YPEL3, RALGDS, BIRC3, JAML, PPT1, CMPK2, HSPA5, CST7, MAP4K4, GNPDA1, CCL3, MGAT1, HIF1A, HERPUD1, TNRC6B, CIB1, ATP6V0C, ZFP36, HMGB2, RANBP2, LRP10, GNG10, CSTA, PIK3AP1, CARD19, ENTPD1, PDE4B, SRPK2, SAMHD1, TPM3, TNFSF10, AREG, S100A12, NDUFB1, PIP4P2, ENO1, NCOA4, SORL1, TCIRG1, PLEKHB2, ATP13A3, MAP3K2, HSP90AA1, PLEKHO2, TNF, OST4, PHF20L1, IRAK2, CLEC4A, PGAM1, LGALS1, AP1G1, SUB1, MOB3A, CALCOCO2, SMAP2, TIMP1, S100A9, TRMT112, TAP1, H2AC6, ABCA1, SNX3, SP140, COTL1, SLC20A1, HSPA1B, ATP11B, RPS19, CD58, DOK3, TMEM140, PTPN12, GPSM3, MID1IP1, CNN2, CYFIP2, CCL3L1, FPR1, CXCL16, TAP2, PTMA, GTF2A1, IVNS1ABP, IER2, VPS28, ATP6V0E1, OXSR1, TANK, ABTB1, CD48, SH3BP2, ADORA2A, ANKRD22, NFKBIE, TMSB4X, PCNX1, SNN, TAGAP, NFKBIA, SP100, PLSCR1, TET2, CD69, PADI4, MAPKAPK2, PLCB2, NDUFV2, CNPY3, CD164, IFI30, SLC16A3, ZNF316, SPAG9, IFRD1, CCNI, SYNE2, TAGLN2, SAMD9, MAPK6, GADD45B, DRAM1, FBXL5, CPPED1, ICAM1, IFI6, OAS1, MT2A, PATL1, ZNF292, GRAMD1A, NAPA, PTEN, SCARF1, FCGR2A, EIF4E3, TRIM22, ASAH1, PLXNC1, SP140L, PLP2, ATP2A3, GLUL, GNAI3, PSMA7, DUSP2, SKAP2, APLP2, ISG15, CCL4, UBE2L6, PPIF, APOL2, XRN1, FLOT2, TKT, MAP3K8, HSPA8, PHF11, BHLHE40, PAIP2, TYMP, PFN1, LRRK2, ID2, NT5C3A, PARP8, IFITM1, TPD52L2, ARPC1B, M6PR, OSBPL8, SLC15A4, YPEL5, YWHAB, LCP1, FKBP8, ADGRE2, GBP2, PRKDC, MMP25, ZC3HAV1, SETDB2, IL1RN, SNAPC1, PPP4R2, TRAPPC1, PECAM1, CALHM6, CYTIP

Column: jci-132-157649-s090.xlsx-S12_DEGs-Unnamed_6
Caption: Supplemental tables 1-18
Genes (695): ADAMTS5, RPL3, GMFG, TIMP3, UGDH, LRRC17, RASD1, RAB32, IRF1, MXRA5, WLS, STAT1, LOXL2, IFI6, SLPI, MYH9, RSPO3, RAP1B, IFI30, ADIRF, ARF4, PDLIM7, ABCA6, PLA2G2A, UBD, XBP1, EDNRA, TNFAIP2, TXNIP, RCN3, HLA-B, CCN1, TPPP3, HAS1, EPAS1, HSPA1A, WTAP, SPON1, HES1, NTRK2, CD248, TGFBR2, GREM1, FLNA, ANXA5, VEGFD, KIAA1217, GLUL, TUBB4B, COL6A3, HSPA1B, IFITM2, SESN3, OLFML2B, ITIH5, LAMB1, NHSL1, CEBPD, ABLIM1, MX2, COL1A1, BGN, PCDH10, TGFBI, APBB1IP, HTRA3, DYRK3, FNDC1, GAS6, NICOL1, HAPLN3, NBL1, DST, RBM8A, CDKN1A, SVEP1, ANXA4, NOTCH3, CFH, IGF1, NFIB, BTG2, MXRA7, RPS10, ID1, OASL, PODN, CRIP1, LDHA, TIMP1, KHDRBS3, FAM107A, GREM2, RTN4, COL11A1, TNFRSF6B, SPATS2L, PCOLCE2, TCF4, CD82, APOE, MYC, FAP, PHLDA1, TRIO, NFKBIZ, ABCA10, LTBP1, CALD1, EDIL3, FILIP1, CYCS, NR2F1, SLC6A6, PTGIS, ISLR, BST2, FXYD5, EGR1, INTS6, SOD2, ADAMTS2, MMP14, CD99, COL5A2, NRP2, LUM, RNASE4, TSC22D3, NTRK3, ADH1B, PI16, TPM4, PMP22, ZBTB20, THY1, PPP1R14B, P4HB, MFAP2, CXCL13, IL6, NABP1, FKBP2, MYL9, CXCL3, IL32, COLEC12, YBX1, TBC1D12, PDGFD, IL6ST, PIK3R1, TAP1, H2AZ1, MGST1, MT1M, AP2S1, PPIC, DLGAP4, SPARCL1, C17orf58, CCN5, CXCL8, SFRP1, ARL4C, THBS1, SPRY1, C1QTNF3, CSRNP1, BPGM, TAPBP, FIBIN, FMOD, HTRA1, PDGFRL, CALR, ENTPD1, CILP, CD34, CRYAB, MAGED1, ANGPTL1, HSPA8, FABP3, STEAP2, ZFP36, OGN, HSPH1, CD70, ACKR3, COL10A1, KLF2, PHLDA2, DCN, MT-CO2, FTH1, SERPINH1, PSME2, SDC2, STEAP1, MRPS24, FAM180B, CXCL1, CSRP2, FGF7, A2M, CCN2, ITGA1, PLAU, DERL3, DPYSL2, JUND, TRIOBP, LOXL1, CCL11, CD151, ITPRIP, RAMP2, MEDAG, SCARA5, SFRP2, HCFC1R1, PCSK1N, GPX4, NR4A3, CXCL10, RNH1, CD9, MFAP4, NAMPT, ID4, CAST, SLITRK5, IL11RA, YWHAH, ANXA2, NT5E, RPS20, IL1R1, DKK3, LSP1, IGFBP6, SPTBN1, ABCC9, RPS26, LRRN4CL, CACNA2D3, KAT6B, DCLK1, RGS3, FBLN2, ADAMTSL4, RORB, SLC40A1, PTGS2, PFN1, ACTA2, ITM2A, AOPEP, FTL, LIMA1, VKORC1, MMP11, MYOC, ADI1, GYPC, GNAI1, LRRC15, GPC3, PRSS12, PPDPF, HES4, FBN1, METRNL, MRPS6, MT2A, EMID1, CCL2, HPGD, CCL8, TNFAIP3, FOSB, SFRP4, NTM, JUNB, MAFF, GLIS3, ISG15, C3, WDR83OS, ICAM1, CTSC, GOLIM4, TRPS1, RGCC, CCN4, TCIM, ABI3BP, S100A10, EBF1, PLAC9, LEPR, MYLK, BHLHE40, SRPX, EMILIN2, SH3PXD2B, PTGFR, NTN4, AXL, TMEM158, CST3, MYO1B, APCDD1, MDK, PLEKHA5, SERPINA3, MT1X, CCDC80, TYMP, HIF1A, ACP5, ATOX1, ADM, LTBP4, ELN, ADAMTS4, YBX3, SERPINE1, CPE, CLDN11, FAIM2, PNRC1, CPXM2, ACTG1, CLU, COL18A1, DDAH2, LMCD1, GSN, IL7R, IGFBP5, SOCS3, PTPRK, COL5A1, CADM3, CNN2, PTK7, PMAIP1, SLC39A14, OLFML2A, C11orf96, LY6E, ZEB2, DPP4, F10, AHR, DIO2, COL8A1, TNFAIP6, EMP3, RPS4X, PKM, CYP4B1, IFIT3, COL4A1, PAPPA, ABL2, CXCL14, HMCN1, CHPF, IL24, MMP3, EPB41L3, CXCL2, APOD, F2RL2, SPARC, AQP1, VIT, EFEMP1, PREX2, TMSB4X, NREP, KLF4, RPS8, GNG11, ABHD5, IGSF10, HMOX1, SLC44A1, MT-ND4L, TDO2, GBP5, SDC1, ROBO2, FST, RAB31, FN1, ANKRD28, GBP1, PLPP3, CTSB, DNAJA1, SGK1, PALM, PARP14, IGFBP2, QSOX1, TGFBR3, RARRES1, F13A1, GUCY1A1, RPS13, AKR1C3, RIN2, FSTL1, GAPDH, FOS, FNDC5, PDPN, CPXM1, BMP1, SOX4, STAT3, IER3, DUSP1, INHBA, VMP1, CHMP1B, PSMB9, ZC3H12A, DYNLT1, ISG20, COL3A1, OMD, EMP1, RHOA, NNMT, TWIST2, TNC, WNT5A, SEMA4A, TNFRSF21, SESTD1, VCAN, CHN1, RARRES2, RND3, JUN, IL11, NTN1, RNF213, COL6A5, PAG1, SELENOP, PRDM1, ANGPTL2, DBN1, RPS27A, POSTN, RPS12, PLEKHH2, XAF1, HLA-DRB1, COL6A2, MFAP5, NFIA, DDIT4, C12orf57, FARP1, COL27A1, ATP5MC2, MGP, EGFL6, FABP5, COL1A2, C12orf75, AKAP12, SLIT3, TMEM45A, TBX3, ANXA1, NKD1, HSD3B7, GDF10, TGFB3, SERPINE2, PDGFRB, RGS4, HLA-DRA, AHNAK2, CCDC186, MXRA8, SERF2, PROCR, TNN, CEBPB, FAT4, MCL1, CCL5, GLIPR2, IER2, SMIM14, PRKG1, ITGA8, PTGDS, PPP1R15A, CLIC1, EPB41L2, IGFBP3, HLA-A, TNFRSF11B, THSD4, B2M, LGALS1, SAT1, COL4A2, SQSTM1, GPRC5A, SLC16A3, SPHK1, HLA-F, RAI14, NFKBIA, GEM, IFITM1, NDNF, MASP1, PMEPA1, TNXB, DBNDD2, IDO1, TAGLN2, GOLM1, C1S, AHNAK, CHI3L1, CXCL11, SULF1, GAS1, PCSK6, CAMK2N1, IFI44L, MSX1, PROS1, CDH11, LAMA2, TSC22D1, CYP1B1, ACTB, TNFRSF12A, GFPT2, COL14A1, CXCL6, UGP2, RHOB, ITGA11, CCN3, ASPN, LRP1, SGIP1, HSPB6, ATF3, CD55, CD24, CXCL9, TFAP2A, SOD3, C1QTNF6, COL6A1, NME2, CYP26B1, HSPG2, FHL1, ENPP1, CERCAM, KCNAB1, CD74, PTHLH, CXCL12, EFHD1, LAMC3, PLPP1, SLC5A3, PTMA, CHRDL1, AEBP1, TAGLN, ANTXR1, COL12A1, TSPAN8, MYOF, FBLN1, CRABP1, FGL2, LDLR, CREB5, CLEC3B, INSIG1, EGR3, SMURF2, UAP1, LMNA, HLA-C, BMP2, SULF2, TPM2, GRK5, MX1, THBS2, GAS7, NOVA1, ETS1, MMP1, TMSB10, CFD, STAT2, RPS3, ZFP36L1, THBS4, RGS16, VAT1, SEMA3C, COMP, RRAD, PLOD2, SH3BGRL3, COX4I1, SEC61G, MIF, COL5A3, EPSTI1, MIB1, HSPB1, COL7A1, MMP2, SERTAD1, DNAJB1, EMILIN1, RUNX1, HMCN2, RPL13A, S100A4, GGT5, CHCHD10, ACTN1, BRD2, UBE2S, CST1, PXDN, CD44, MAFB, SPON2, RPS5, WARS1, CTHRC1, CP, GPM6B, CCL19, DPT, SMOC2, PLK3, PLAGL1, C1orf21, IFI27, GRAMD1A, ALDH1A1, MMP19, CDKN1C, PRG4, EVA1A, CTSK, GPX3, KLF6, ANKH, GPNMB, RGS5, TPM1, ADAMTS12, ABCA8, BTG1, SDCBP, GADD45B, PFKFB3, MT-ATP6, MAPKAPK2, PPIB, LAP3, CCNL1, F2R, PTN, CXCL5, S100A6, ADAM12
